Paper: PMC3953823
Gene lists read by software from the paper's tables and supplementary files (Rummagene). Names were converted to human gene symbols, whatever the organism studied; row order is not kept.

Column: v1.xml-Table_3-Locus
Genes (20): BCL2 COL4A1 PPARGC1A ITPKB ACSL5 ACER3 HNF4A MAP3K2 ABCA4 GNG12 ATP2B1 ADIPOR2 FOXO3 BCAT1 PTGFR ATOH8 NPAS2 EXO1 ADRA1A RUNX1
